Gene lists read by software from the paper's tables and supplementary files (Rummagene). Names were converted to human gene symbols, whatever the organism studied; row order is not kept.

Genes (17): CCL2, IL15, IL4, IL5, IL7, IL17A, CXCL10, EGF, CCL5, CCL4, CCL11, IL6, CXCL9, CCL3, VEGFA, HGF, IL2
Column: jir-14-2465.nxml--Unnamed_0
Caption: signal. Cytokines assayed included interleukins, chemokines and growth factors with a total of 28 (**Table 1**)  Cytokines Mean and Range in Keloids and the Control GroupIL-1βG-CSFIL-6IL-12CCL5CCL11IL-17ACCL3GM-CSFCCL4CCL2IL-15IL-5HGFVEGFIFN-γIFN-αIL-IRATNF-αIL-2IL-7IP-10IL-2RCXCL9IL-4IL-8FGF-BasicEGF

Paper: PMC8203597
